Paper: PMC3634452
Gene lists read by software from the paper's tables and supplementary files (Rummagene). Names were converted to human gene symbols, whatever the organism studied; row order is not kept.

Column: ijms-14-04385.nxml--Primer
Caption: of pCDNA3.1(+)-Aβ42-CFP. Primers used and plasmids used in this paper are all presented in **Table 1**  Primers used and plasmids constructedF1R1F2R2F3R3F4R4R5F5R6F6R7F7R8
Genes (8): F7, F2, ATP5PF, F5, CD1D, CD1A, F3, CD1C
